Paper: PMC7439003
Gene lists read by software from the paper's tables and supplementary files (Rummagene). Names were converted to human gene symbols, whatever the organism studied; row order is not kept.

Column: v1.xml-Table_1-Gene
Genes (6): CDKN1A, MMP3, ZMAT3, MMP10, PERP, WNT16
